Paper: PMC1347463
Source: Rummagene, which extracts columns of genes from supplementary tables. Genes are given as human symbols even where the study used another organism, and not in the table's order.

Column: gkj101.nxml--Gene
Caption: parent-of-origin effect, number of paternal mutations, number of maternal mutations and PubMed reference (e.g. **Table 1**)  Example of report for parental origin of de novo mutations showing base substitutions within a CpG dinucleotideFGFR2FGFR3LMNAVHLMECP2FIX
Genes (5): VHL, LMNA, MECP2, FGFR2, FGFR3
